Paper: PMC12828578
Gene lists read by software from the paper's tables and supplementary files (Rummagene). Names were converted to human gene symbols, whatever the organism studied; row order is not kept.

Column: mmc1.docx-0-Gene_abbreviation
Genes (19): ACAN, ALPL, APOD, CCND1, COL10A1, COL1A1, COL2A1, COL3A1, COMP, DCN, GAPDH, IBSP, IL6, MKX, RUNX2, SCX, SOX9, TNC, TNMD
